Gene lists read by software from the paper's tables and supplementary files (Rummagene). Names were converted to human gene symbols, whatever the organism studied; row order is not kept.

Genes (27): KIF3A, KIF2A, KIF21A, KIF26B, KIF1B, KLC1, KIF14, KIF13A, KIF26A, KIFC2, KIF5C, KIF5A, KIF1C, CENPE, KIF3B, KIF7, KIF11, KIF21B, KIF3C, KIFC1, KIF22, KIF5B, KIF13B, KIFC3, KIF12, KIF1A, KIF19
Column: fcell-10-837542.nxml--Mouse_mutant

Paper: PMC9083010
